Paper: PMC9888750
Gene lists read by software from the paper's tables and supplementary files (Rummagene). Names were converted to human gene symbols, whatever the organism studied; row order is not kept.

Column: 41598_2023_28816_MOESM3_ESM.xlsx-Interactions-SERPINC1; 41598_2023_28816_MOESM3_ESM.xlsx-Node_table-Label
Caption: Inosine, Creatine, Guanosine, Capric acid, Acetylcholine, and 1 unique protein: Adiponectin (Fig. 2A, Table **S2**)  Supplementary Information 3
Genes (23): ALB, PON1, C9, C8G, AMBP, C4B, APOB, SERPINC1, SERPINF1, KRT1, HPX, SERPINA1, LPA, SAA4, HBA2, PPBP, ADIPOQ, F2, KNG1, FN1, C5, C3, HBB

Column: 41598_2023_28816_MOESM2_ESM.xlsx-Proteins_enrichment_input-Gene_name
Caption: change cut-off and 17 DEMs passing the 1.5 fold change cut-off (Fig. 1D,F, Table **S1**)  Supplementary Information 2
Genes (23): HP, LGALS3BP, HRG, ADIPOQ, SAA1, C2, C4BPA, CRP, ACTB, IGL, CPN1, KRT2, ITIH3, APOC2, AHSG, APOL1, APOC1, LRG1, ITIH4, CFB, HBD, SAA2, SERPINA3

Column: 41598_2023_28816_MOESM5_ESM.xlsx-Enrichment_input-PT
Caption: were subjected to Gene Ontology (GO) and pathway enrichment analysis. As illustrated in (Fig. **S4**)  Supplementary Information 5
Genes (31): APOB, SERPINF1, PPBP, ADIPOQ, HABP2, LPA, C4BPA, GC, PON1, KRT2, HPR, F2, C3, FN1, SAA2, HPX, LGALS3BP, KRT1, HRG, AHSG, KNG1, C4B, C1QB, SAA1, C9, AMBP, HBA2, C5, HBB, ALB, ITIH3
